Paper: PMC10655667
Source: Rummagene, which extracts columns of genes from supplementary tables. Genes are given as human symbols even where the study used another organism, and not in the table's order.

Column: RA-013-D3RA05672D.nxml--ID
Caption: ph12 training model and saved as ph12.ph4 model. The 12 features are shown in **Table 1**  Pharmacophore consensusG1G2G3G4G5G6G7G8G9G10G11G12
Genes (7): WHR1, PRB3, C6orf47, MSH5, CLIC1, BAG6, GPANK1
